Paper: PMC9798635 (part 1 of 3)
Gene lists read by software from the paper's tables and supplementary files (Rummagene). Names were converted to human gene symbols, whatever the organism studied; row order is not kept.

Column: 13058_2022_1591_MOESM3_ESM.xlsx-DEGS_upreg_with_MBZ_treatment-SUM159
Caption: MDA-MB-2**3**  Additional file 3. Differential Expression Data
Genes (1485): AADAC, AARSD1, ABCA10, ABCA12, ABCA13, ABCC11, ABCC9, ABCG2, ABHD3, ABTB2, ACAT2, ACBD7, ACHE, ACKR4, ACOX2, ACP7, ACRBP, ACTA1, ACYP1, ADA2, ADAM8, ADAMTS16, ADAMTS4, ADCY10, ADCY5, ADGRF4, ADGRG3, ADM, ADM5, ADORA2A, ADORA2B, ADPRHL1, ADTRP, AEN, AGAP5, AGAP6, AGAP9, AGBL3, AGER, AIFM3, AJAP1, AK8, ALCAM, ALDH1A2, ALDH1A3, ALKBH6, ALLC, ALOXE3, AMN, AMN1, ANAPC10, ANGPTL4, ANKFN1, ANKRD1, ANKRD22, ANKRD30B, ANKRD36, ANKRD36B, ANKRD39, ANLN, ANP32E, ANXA1, AOC2, AP1S3, AP3B2, APBA1, APBB1IP, APLP1, APOBEC2, APOBEC3B, ARC, AREG, ARHGAP11A, ARHGAP30, ARHGAP33, ARHGAP36, ARHGDIB, ARHGEF26, ARHGEF39, ARID3B, ARL10, ARL14, ARL14EPL, ASB1, ASF1B, ASIC3, ASIC4, ASL, ASNS, ASPM, ATAD2, ATAD3B, ATAD5, ATF3, ATG9B, ATOSB, ATP12A, ATP2A1, ATP2B2, ATP2C2, ATP5IF1, ATP6V0D2, ATP6V0E2, ATP6V1E2, ATP8A2, AURKA, AURKB, AURKC, AVIL, AXDND1, B3GALT5, B3GNT4, B3GNT5, B4GALNT2, BAAT, BAIAP2L2, BAMBI, BARX1, BBS1, BCAN, BCAR3, BCAS1, BCL2A1, BCL2L2-PABPN1, BEST2, BEST3, BEX2, BICDL1, BIK, BIRC3, BIRC5, BLK, BLM, BMAL2, BMP7, BMPR1B, BNIPL, BOLA2B, BOLA3, BORA, BRCA1, BRCA2, BRINP2, BRME1, BSN, BTG3, BUB1, BUB1B, C10orf90, C11orf86, C11orf96, C12orf60, C12orf75, C13orf42, C13orf46, C19orf81, C1QL4, C1QTNF12, C1orf116, C1orf162, C20orf144, C20orf204, C2CD2L, C2orf78, C3AR1, C3orf52, C4orf54, C5AR2, C5orf34, C6orf141, C7orf57, C9orf152, CA2, CA9, CABP1, CABYR, CACNA1A, CACNA1E, CACNA1F, CACNA1H, CACNA1S, CACNA2D2, CACNG6, CALB2, CALHM3, CAMK1D, CAMK2B, CAMKV, CAPN12, CAPN2, CAPRIN2, CARMIL1, CATSPER3, CATSPERQ, CAV2, CAVIN3, CCDC138, CCDC15, CCDC150, CCDC17, CCDC18, CCDC181, CCDC183, CCDC184, CCDC62, CCDC68, CCDC74B, CCDC78, CCDC87, CCDC88B, CCL17, CCL19, CCL2, CCL20, CCL22, CCL26, CCL3, CCL3L3, CCN2, CCNA1, CCNA2, CCNB1, CCNB2, CCNB3, CCNF, CCNP, CCRL2, CD163, CD200R1, CD22, CD274, CD300C, CD300LB, CD55, CD6, CD70, CD83, CDC20, CDC25A, CDC25C, CDC42, CDC42BPG, CDC45, CDC6, CDCA2, CDCA3, CDCA5, CDCA8, CDH23, CDH4, CDK1, CDKL2, CDKL3, CDKN1A, CDKN2AIP, CDKN2B, CDKN2D, CDKN3, CEL, CEND1, CENPA, CENPE, CENPF, CENPH, CENPI, CENPK, CENPM, CENPN, CENPO, CENPP, CENPQ, CENPU, CENPW, CEP128, CEP15, CEP295NL, CEP55, CFAP20DC, CFAP251, CFAP276, CFAP45, CFAP92, CFAP96, CFP, CHAC1, CHAC2, CHAF1A, CHD5, CHKB, CHRNB2, CHST2, CHST7, CHTF18, CILP, CIP2A, CIROP, CIT, CKAP2, CKAP2L, CKS1B, CKS2, CLDN14, CLDN6, CLDN9, CLGN, CLSPN, CMYA5, CNDP1, CNGB1, CNIH3, CNKSR1, CNNM4, CNTF, CNTN4, CNTRL, COA6, COL13A1, COL17A1, COL20A1, COL2A1, COMMD8, COQ3, CORO1A, COX17, COX20, COXFA4L2, CPAP, CPEB2, CPM, CPNE6, CRABP2, CRACR2B, CRB1, CREG2, CRYBB3, CRYBG2, CRYM, CSF2, CSF3, CST1, CST4, CSTA, CTH, CTRC, CTSW, CX3CL1, CXCL1, CXCL2, CXCL3, CXCL8, CYB5R2, CYCS, CYP1A1, DAAM1, DAW1, DAZAP1, DBF4, DBF4B, DBH, DCAF4L1, DCAF8L2, DCPS, DCST1, DCT, DDIAS, DDIT3, DDN, DDX11, DDX39A, DENND2C, DEPDC1, DEPDC1B, DEXI, DGKD, DGKG, DGKI, DHDH, DHRS2, DHRS9, DIAPH3, DKK1, DLGAP3, DLGAP5, DLX2, DMBT1, DNA2, DNAAF3, DNAH10, DNAH12, DNAH14, DNAI1, DNAI2, DNAJA4, DNASE1L2, DNER, DNM3, DNMT3B, DOCK4, DOK3, DONSON, DPF1, DPF3, DPYSL4, DRAP1, DRAXIN, DRC1, DRP2, DSN1, DTL, DTYMK, DUSP1, DUSP5, DUSP6, DYNLT2, DYRK3, E2F1, E2F2, E2F7, E2F8, EDN2, EEF1E1, EFEMP2, EFNA2, EFR3B, EHF, EID3, EIF5A2, ELOA, EMC9, EME1, EME2, ENDOU, ENO2, ENO3, ENOX1, ENTHD1, EPHB2, EPHB3, EPHB6, EPHX4, ERCC6L, EREG, ERFL, ERN2, ESCO2, ESM1, ESPL1, ESR1, ESRP2, ESRRB, ESYT3, EVA1A, EVI2A, EVI2B, EVPL, EXO1, EZH2, F2RL1, F3, FA2H, FAAP24, FABP5, FABP6, FAM111B, FAM153A, FAM174B, FAM216B, FAM219A, FAM222A, FAM241B, FAM24B, FAM43A, FAM90A1, FAM9B, FANCA, FANCB, FANCD2, FANCI, FBF1, FBXL13, FBXO5, FBXW10B, FCAMR, FCAR, FCER1G, FCMR, FCRL3, FCRLB, FEN1, FERMT3, FES, FGF18, FGF22, FGF5, FGFR3, FGG, FHDC1, FILIP1, FIRRM, FKBP11, FLNC, FNDC5, FNDC7, FOLR3, FOSB, FOSL1, FOXM1, FRG2, FRG2B, FSCN3, FSD1L, FSIP2, FST, FTCD, FUBP1, FUT1, FUT7, FXYD7, GABBR1, GABRA6, GABRE, GABRG1, GABRR2, GADD45A, GALNT6, GALR2, GARIN1B, GAS2L3, GATM, GBP3, GBP5, GCGR, GCKR, GCNA, GCNT1, GCNT3, GDAP1, GDF15, GEM, GEN1, GFAP, GGN, GHRL, GINS1, GINS2, GINS4, GJB3, GK, GLB1L, GLDC, GLYATL1, GLYCTK, GMPPB, GNB3, GNG11, GNG4, GNRH2, GOLGA6A, GOLGA7B, GPBAR1, GPER1, GPN3, GPR142, GPR183, GPR19, GPR3, GPR35, GPR50, GPR68, GPR75, GPR84, GPRC5A, GPSM2, GREM1, GRHL1, GRIA4, GRIK5, GRIN1, GRM2, GSTM3, GSTO2, GTSE1, GUCA1B, GUCY1B1, H1-0, H1-2, H1-3, H1-4, H2AC11, H2AZ1, H2BC11, H2BC17, H2BC18, H2BC21, H2BC26, H2BC4, H2BC6, H2BC7, H2BC8, H2BC9, H3C8, H4C11, H4C16, H4C5, H4C8, HAS2, HASPIN, HBEGF, HDAC10, HDAC9, HEATR9, HEY1, HGD, HGF, HHIP, HJURP, HKDC1, HMCN2, HMGA2, HMGB2, HMGB3, HMGN5, HMMR, HMOX1, HOXC11, HPCAL1, HPX, HS3ST3A1, HSD11B1, HSPB7, HTR7, HUS1B, ICA1, ID1, IDI2, IER3, IFI30, IFNL1, IGDCC4, IGF2BP3, IGFN1, IL11, IL12A, IL13RA2, IL17RE, IL19, IL1A, IL1B, IL1RAPL1, IL1RN, IL20, IL22RA1, IL23A, IL24, IL2RB, IL31RA, IL33, IL36B, IL36RN, IL37, IL6, IL7R, INCENP, ING1, INHBA, INHBC, INHBE, INSC, IPPK, IQGAP3, IRX5, ISLR2, ISYNA1, ITGA2B, ITGAX, ITGB1BP2, ITGB7, ITK, JAKMIP3, JMJD6, KALRN, KBTBD8, KCNAB3, KCNC4, KCNE5, KCNIP2, KCNJ1, KCNJ12, KCNK10, KCNK7, KCNN3, KCNN4, KCNQ2, KCNS1, KCNT1, KCTD5, KCTD9, KDM1B, KDR, KHDC4, KIAA1614, KIAA1755, KIF11, KIF14, KIF15, KIF18A, KIF18B, KIF20A, KIF20B, KIF21B, KIF22, KIF23, KIF2C, KIF4A, KIF5A, KIFC1, KLF17, KLF4, KLF5, KLHL17, KLHL33, KLKB1, KMT5A, KNL1, KNSTRN, KNTC1, KPNA2, KPNA7, KRT10, KRT14, KRT15, KRT16, KRT19, KRT34, KRT75, KRT79, KRTCAP3, LAD1, LAG3, LAMC2, LAPTM5, LARP1B, LAT2, LBH, LCN2, LDHAL6B, LEKR1, LETM2, LHFPL2, LHX1, LHX2, LHX3, LHX6, LHX8, LIF, LIG1, LIN7B, LIN9, LMNB1, LMO7, LNP1, LOC102724428, LOC128125822, LOC389831, LOXL4, LPAR5, LPXN, LRCH2, LRGUK, LRIT3, LRRC15, LRRC32, LRRC66, LRRIQ3, LRRN4, LRTM3, LSM5, LSM6, LSMEM1, LSMEM2, LTB, LUM, LUZP4, LVRN, LY6G6C, LY6K, LYAR, LYPD5, LZTS1, MACROD2, MAD2L1, MADCAM1, MAFF, MAFK, MAGEA1, MAGEC3, MAGIX, MAGOHB, MAK, MALL, MAMDC4, MAP2K3, MAP3K7CL, MAP4K1, MAP4K2, MAP6, MAP7, MAPK13, MAPK15, MARCHF3, MARCHF4, MASTL, MATK, MATN1, MATN4, MB21D2, MBP, MCEE, MCF2, MCF2L, MCF2L2, MCM10, MCM4, MCM7, MCM8, MEI1, MEIOSIN, MELK, MESP1, MIS18A, MKI67, MLC1, MLKL, MMP1, MMP10, MMP12, MMP13, MMP3, MND1, MNMIP1, MOBP, MON1A, MPIG6B, MPP2, MPP3, MPP4, MRGPRX3, MRNIP, MROH6, MRPL13, MRPL33, MRPL53, MRPS18C, MRPS24, MSANTD1, MSH5, MST1R, MT1E, MT1X, MT2A, MTBP, MTFR2, MTHFD2L, MTSS1, MUC12, MUC13, MUC4, MUC5AC, MYBL1, MYBL2, MYBPC3, MYCBPAP, MYCL, MYCT1, MYEOV, MYH11, MYH14, MYH15, MYH3, MYH7B, MYLK2, MYO10, MYO18B, MYO1A, MYO1H, MYOM3, MYPN, MZT1, N4BP3, NAGS, NAPRT, NAPSA, NAT16, NAV2, NAV3, NBEAL2, NCAPD2, NCAPG, NCAPG2, NCAPH, NCEH1, NCF2, NDC80, NDRG1, NDUFA13, NDUFA7, NDUFV2, NECAB2, NECTIN4, NEDD4L, NEIL3, NEK2, NEURL3, NEXN, NFASC, NFATC2, NFKBIB, NFKBID, NFKBIZ, NGEF, NGF, NHLH1, NIBAN1, NIM1K, NIPAL1, NKAIN1, NKAPL, NLRP14, NLRP3, NLRP9, NMB, NME5, NNAT, NOCT, NOD2, NODAL, NOS1AP, NOS3, NOSTRIN, NPAS2, NPC1L1, NPFFR1, NPIPB6, NPR3, NPTX1, NR4A1, NR4A3, NR5A2, NRG1, NRGN, NRP2, NSD2, NT5DC3, NT5DC4, NT5E, NTRK1, NTSR1, NUDT1, NUF2, NUP35, NUP62CL, NUSAP1, NXF3, NXPE2, ODC1, OIP5, OLAH, OLFM1, OMG, ONECUT2, OR52D1, ORC1, ORC6, OSBP2, OSCAR, OSM, OTOA, OTOGL, OTP, OTUD3, OTUD6B, OTUD7A, OTULINL, OXCT1, OXCT2, P2RX6, P2RY6, PABPC1L, PADI3, PAEP, PAQR3, PARD6A, PARP2, PARPBP, PASK, PAX9, PBK, PCNA, PCSK5, PDE1B, PDE2A, PDGFB, PDIA2, PDRG1, PDSS1, PDZD4, PEAR1, PEG10, PFDN2, PFKFB4, PGBD5, PGP, PHACTR1, PHF21B, PHLDA1, PHLDA2, PI3, PID1, PIF1, PIGL, PIK3R5, PIMREG, PINLYP, PKDREJ, PKMYT1, PKP1, PLA2G2D, PLA2G4A, PLAC8L1, PLAUR, PLB1, PLCB2, PLCXD1, PLCXD2, PLCXD3, PLD6, PLEK2, PLEKHG4, PLEKHH2, PLGRKT, PLK1, PLK4, PLPP4, PLPP7, PLSCR3, PMAIP1, PNLIPRP3, PNOC, PNP, POC1A, POLA2, POLE2, POLQ, POLR2A, POLR2J3, POLR3G, POPDC3, POU2F2, POU3F2, POU5F1B, PPFIA4, PPP1R14A, PPP1R14C, PPP1R14D, PPP1R15A, PPP1R27, PPY, PRADC1, PRAMEF2, PRAMEF20, PRC1, PRDM8, PRIM1, PRKCG, PRKCZ, PRLR, PROCA1, PROZ, PRPH, PRR11, PRR18, PRR20G, PRRX1, PRSS2, PRSS22, PRSS3, PSAT1, PSD2, PSMC3IP, PSRC1, PSTPIP1, PTAFR, PTGER1, PTGS2, PTH1R, PTHLH, PTK6, PTP4A1, PTPN22, PTPN6, PTS, PTTG1, PTX3, PYGM, PYROXD1, PYY, QRFP, RAB15, RAB27B, RAB3B, RAB42, RABGEF1, RACGAP1, RAD51AP1, RAD54L, RADIL, RAI2, RAP1GAP, RAPGEF3, RAPGEF5, RASD1, RASGRF1, RASGRP1, RASGRP3, RASIP1, RASL10A, RASSF1, RASSF2, RBFOX3, RBKS, RBM24, RDM1, REC8, RECQL4, REELD1, RELN, RELT, REM2, RENBP, REXO5, RFC3, RFC4, RFPL2, RFPL4B, RFX8, RGS16, RGS17, RGS20, RGS4, RHBDL1, RHEBL1, RIMS3, RNASE7, RND1, RND3, RNF103-CHMP3, RNF112, RNF122, RNF151, RNF224, ROBO3, ROBO4, RPA3, RPH3A, RPL26L1, RPL39L, RPS6KL1, RRM2, RRP15, RTEL1, RTKN2, RUMY1, RUMY2, RUMY3, RUMY4, S100A1, S100A14, S100A2, S100A5, SACK1C, SACK1D, SACK1E, SAMSN1, SAPCD1, SAPCD2, SAT1, SAXO2, SAXO3, SBSN, SCLT1, SCN4A, SCNN1D, SDF2L1, SDK2, SEC11C, SEC61A2, SEC61G, SELE, SEMA7A, SERPINA6, SERPINB2, SERPINB3, SERPINB4, SERPINB5, SERPINB7, SERPINB8, SERPINC1, SERPIND1, SERPINE1, SFN, SFR1, SFXN2, SGK1, SGO1, SGO2, SGSM1, SH2D2A, SH2D5, SH3TC2, SHC4, SHCBP1, SHH, SHISA7, SIGLEC9, SIK1, SIRPB2, SKA1, SKA3, SLAMF7, SLAMF9, SLC16A13, SLC17A8, SLC17A9, SLC1A2, SLC22A1, SLC22A4, SLC25A10, SLC25A19, SLC25A25, SLC25A35, SLC35F1, SLC35F3, SLC44A3, SLC45A3, SLC4A9, SLC5A11, SLC5A5, SLC6A13, SLC6A17, SLC6A3, SLC6A7, SLC7A8, SLCO4A1, SLIRP, SLIT3, SLX4, SMC1B, SMC4, SMCO3, SMIM10L2B, SMIM5, SMKR1, SMOX, SMPD3, SMTN, SNRPA1, SNRPG, SNX22, SOAT2, SORCS1, SOX15, SOX9, SP140, SPACA6, SPAG5, SPAG8, SPANXB1, SPANXN4, SPATA12, SPATA33, SPC24, SPC25, SPDL1, SPDYA, SPDYE12, SPDYE2, SPEF1, SPEM2, SPHK1, SPINK1, SPINT2, SPMIP6, SPOCD1, SPOCK2, SPON1, SPP1, SPRR2A, SPRR2D, SPRY2, SPRYD3, SPRYD7, SPTB, SPTBN5, SPX, SRMS, SRPK3, SRRM5, SSTR3, SSUH2, ST3GAL3, STAB2, STARD3NL, STARD8, STC1, STC2, STEAP1, STIL, STK39, STMN4, STOML1, STON2, STPG1, STRIP2, STX1A, STX1B, STXBP2, STYK1, SULT1A3, SUV39H1, SYNE3, SYP, SYT11, SYT5, SYTL2, TACC3, TAF5, TAFA3, TAS1R3, TBXAS1, TCF19, TCHH, TDRKH, TEDC1, TEDC2, TEKT2, TERT, TEX14, TEX29, TEX30, TFCP2L1, TFPI2, TGFA, TGM7, THBD, THSD4, TICRR, TIGD3, TJP2, TK1, TKTL1, TLL2, TLR6, TM4SF19, TMEFF2, TMEM106A, TMEM107, TMEM119, TMEM169, TMEM200B, TMEM233, TMEM234, TMEM236, TMEM255A, TMEM31, TMEM71, TMPPE, TNC, TNFAIP3, TNFAIP6, TNFRSF10D, TNFRSF12A, TNFRSF13C, TNFRSF9, TNFSF13, TNFSF14, TNFSF15, TNIP3, TONSL, TOP2A, TPMT, TPSG1, TPST1, TPX2, TRAF1, TRAIP, TREM1, TRIM31, TRIM36, TRIM73, TRIML2, TRIP13, TRMT6, TROAP, TRPV2, TSACC, TSPAN13, TTC9B, TTK, TUBA1B, TUBAL3, TUBB2A, TUBB3, TUBB4B, TUBB6, TUBG1, TUFT1, TVP23C, TXNDC2, TYMS, TYW1B, U2AF1L4, UBASH3A, UBASH3B, UBE2C, UBE2S, UBE2T, UCN2, UCP2, UHRF1, ULBP2, UNC13A, UNC5CL, UPB1, UPP1, UROC1, USP18, UTS2B, VEGFA, VEPH1, VGF, VRK1, VSIG1, VSIG8, VWA3A, WDFY4, WDR62, WDR86, WDR88, WDR90, WNK4, WNT7B, WNT9A, XDH, XIRP1, XKR4, XRCC2, YJEFN3, YRDC, ZAR1L, ZBTB32, ZBTB49, ZC3H11D, ZDHHC11, ZFHX2, ZFP92, ZGRF1, ZMYND10, ZNF185, ZNF23, ZNF300, ZNF331, ZNF365, ZNF367, ZNF385A, ZNF442, ZNF519, ZNF684, ZNF697, ZNF699, ZNG1C, ZNG1E, ZNG1F, ZSCAN16, ZWILCH, ZWINT

Column: 13058_2022_1591_MOESM3_ESM.xlsx-DEGS_upreg_with_MBZ_treatment-Unnamed_6
Caption: MDA-MB-2**3**  Additional file 3. Differential Expression Data
Genes (1478): AADAC, AARSD1, ABCA10, ABCA12, ABCA13, ABCC11, ABCC9, ABCG2, ABHD3, ABTB2, ACAT2, ACBD7, ACHE, ACKR4, ACOX2, ACP7, ACRBP, ACTA1, ACYP1, ADA2, ADAM8, ADAMTS16, ADAMTS4, ADCY10, ADCY5, ADGRF4, ADGRG3, ADM, ADM5, ADORA2A, ADORA2B, ADPRHL1, ADTRP, AEN, AGAP5, AGAP6, AGAP9, AGBL3, AGER, AIFM3, AJAP1, AK8, ALCAM, ALDH1A2, ALDH1A3, ALKBH6, ALLC, ALOXE3, AMN, AMN1, ANAPC10, ANGPTL4, ANKFN1, ANKRD1, ANKRD22, ANKRD30B, ANKRD36, ANKRD36B, ANKRD39, ANLN, ANP32E, ANXA1, AOC2, AP1S3, AP3B2, APBA1, APBB1IP, APLP1, APOBEC2, APOBEC3B, ARC, AREG, ARHGAP11A, ARHGAP30, ARHGAP33, ARHGAP36, ARHGDIB, ARHGEF26, ARHGEF39, ARID3B, ARL10, ARL14, ARL14EPL, ASB1, ASB3, ASF1B, ASIC3, ASIC4, ASL, ASNS, ASPM, ATAD2, ATAD3B, ATAD5, ATF3, ATG9B, ATOSB, ATP12A, ATP2A1, ATP2B2, ATP2C2, ATP5IF1, ATP6V0D2, ATP6V0E2, ATP6V1E2, ATP8A2, AURKA, AURKB, AURKC, AVIL, AXDND1, B3GALT5, B3GNT4, B3GNT5, B4GALNT2, BAAT, BAIAP2L2, BAMBI, BARX1, BBS1, BCAN, BCAR3, BCAS1, BCL2A1, BCL2L2-PABPN1, BEST2, BEST3, BEX2, BICDL1, BIK, BIRC3, BIRC5, BLK, BLM, BMAL2, BMP7, BMPR1B, BNIPL, BOLA2B, BOLA3, BORA, BRCA1, BRCA2, BRINP2, BRME1, BSN, BTG3, BUB1, BUB1B, C10orf90, C11orf86, C11orf96, C12orf60, C12orf75, C13orf42, C13orf46, C19orf81, C1QL4, C1QTNF12, C1orf116, C1orf162, C20orf144, C20orf204, C2CD2L, C2orf78, C3AR1, C3orf52, C4orf54, C5AR2, C5orf34, C6orf141, C7orf57, C9orf152, CA2, CA9, CABP1, CABYR, CACNA1A, CACNA1E, CACNA1F, CACNA1H, CACNA1S, CACNA2D2, CACNG6, CALB2, CALHM3, CAMK1D, CAMK2B, CAMKV, CAPN12, CAPN2, CAPRIN2, CARMIL1, CATSPER3, CATSPERQ, CAV2, CAVIN3, CCDC138, CCDC15, CCDC150, CCDC17, CCDC18, CCDC181, CCDC183, CCDC184, CCDC62, CCDC68, CCDC74B, CCDC78, CCDC87, CCDC88B, CCL17, CCL19, CCL2, CCL20, CCL22, CCL26, CCL3, CCL3L1, CCN2, CCNA1, CCNA2, CCNB1, CCNB2, CCNB3, CCNF, CCNP, CCRL2, CD163, CD200R1, CD22, CD274, CD300C, CD300LB, CD55, CD6, CD70, CD83, CDC20, CDC25A, CDC25C, CDC42, CDC42BPG, CDC45, CDC6, CDCA2, CDCA3, CDCA5, CDCA8, CDH23, CDH4, CDK1, CDKL2, CDKL3, CDKN1A, CDKN2AIP, CDKN2B, CDKN2D, CDKN3, CEL, CEND1, CENPA, CENPE, CENPF, CENPH, CENPI, CENPK, CENPM, CENPN, CENPO, CENPP, CENPQ, CENPU, CENPW, CEP128, CEP15, CEP295NL, CEP55, CFAP20DC, CFAP251, CFAP276, CFAP45, CFAP92, CFAP96, CFP, CHAC1, CHAC2, CHAF1A, CHD5, CHKB, CHRNB2, CHST2, CHST7, CHTF18, CILP, CIP2A, CIROP, CIT, CKAP2, CKAP2L, CKS1B, CKS2, CLDN14, CLDN6, CLDN9, CLGN, CLSPN, CMYA5, CNDP1, CNGB1, CNIH3, CNKSR1, CNNM4, CNTF, CNTN4, CNTRL, COA6, COL13A1, COL17A1, COL20A1, COL2A1, COMMD8, COQ3, CORO1A, COX17, COX20, COXFA4L2, CPAP, CPEB2, CPM, CPNE6, CRABP2, CRACR2B, CRB1, CREG2, CRYBB3, CRYBG2, CRYM, CSF2, CSF3, CST1, CST4, CSTA, CTH, CTRC, CTSW, CX3CL1, CXCL1, CXCL2, CXCL3, CXCL8, CYB5R2, CYCS, CYP1A1, DAAM1, DAW1, DAZAP1, DBF4, DBF4B, DBH, DCAF4L1, DCAF8L2, DCPS, DCST1, DCT, DDIAS, DDIT3, DDN, DDX11, DDX39A, DENND2C, DEPDC1, DEPDC1B, DEXI, DGKD, DGKG, DGKI, DHDH, DHRS2, DHRS9, DIAPH3, DKK1, DLGAP3, DLGAP5, DLX2, DMBT1, DNA2, DNAAF3, DNAH10, DNAH12, DNAH14, DNAI1, DNAI2, DNAJA4, DNASE1L2, DNER, DNM3, DNMT3B, DOCK4, DOK3, DONSON, DPF1, DPF3, DPYSL4, DRAP1, DRAXIN, DRC1, DRP2, DSN1, DTL, DTYMK, DUSP1, DUSP5, DUSP6, DYNLT2, DYRK3, E2F1, E2F2, E2F7, E2F8, EDN2, EEF1E1, EFEMP2, EFNA2, EFR3B, EHF, EID3, EIF5A2, ELOA, EMC9, EME1, EME2, ENDOU, ENO2, ENO3, ENOX1, ENTHD1, EPHB2, EPHB3, EPHB6, EPHX4, ERCC6L, EREG, ERN2, ESCO2, ESM1, ESPL1, ESR1, ESRP2, ESRRB, ESYT3, EVA1A, EVI2A, EVI2B, EVPL, EXO1, EZH2, F2RL1, F3, FA2H, FAAP24, FABP5, FABP6, FAM111B, FAM153A, FAM174B, FAM216B, FAM219A, FAM222A, FAM241B, FAM24B, FAM43A, FAM90A1, FAM9B, FANCA, FANCB, FANCD2, FANCI, FBF1, FBXL13, FBXO5, FBXW10B, FCAMR, FCAR, FCER1G, FCMR, FCRL3, FCRLB, FEN1, FERMT3, FES, FGF18, FGF22, FGF5, FGFR3, FGG, FHDC1, FILIP1, FIRRM, FKBP11, FLNC, FNDC5, FNDC7, FOLR3, FOSB, FOSL1, FOXM1, FRG2, FRG2B, FSCN3, FSD1L, FSIP2, FST, FTCD, FUBP1, FUT1, FUT7, FXYD7, GABBR1, GABRA6, GABRE, GABRG1, GABRR2, GADD45A, GALNT6, GALR2, GARIN1B, GAS2L3, GATM, GBP3, GBP5, GCGR, GCKR, GCNA, GCNT1, GCNT3, GDAP1, GDF15, GEM, GEN1, GFAP, GGN, GHRL, GINS1, GINS2, GINS4, GJB3, GK, GLB1L, GLDC, GLYATL1, GLYCTK, GMPPB, GNB3, GNG11, GNG4, GNRH2, GOLGA6A, GOLGA7B, GPBAR1, GPER1, GPN3, GPR142, GPR183, GPR19, GPR3, GPR35, GPR50, GPR68, GPR75, GPR84, GPRC5A, GPSM2, GREM1, GRHL1, GRIA4, GRIK5, GRIN1, GRM2, GSTM3, GSTO2, GTSE1, GUCA1B, GUCY1B1, H1-0, H1-2, H1-3, H1-4, H2AC11, H2AZ1, H2BC11, H2BC17, H2BC18, H2BC21, H2BC26, H2BC9, H3C2, H3C8, H4C11, H4C16, H4C5, H4C8, HAS2, HASPIN, HBEGF, HDAC10, HDAC9, HEATR9, HEY1, HGD, HGF, HHIP, HJURP, HKDC1, HMCN2, HMGA2, HMGB2, HMGB3, HMGN5, HMMR, HMOX1, HOXC11, HPCAL1, HPX, HS3ST3A1, HSD11B1, HSPB7, HTR7, HUS1B, ICA1, ID1, IDI2, IER3, IFI30, IFNL1, IGDCC4, IGF2BP3, IGFN1, IL11, IL12A, IL13RA2, IL17RE, IL19, IL1A, IL1B, IL1RAPL1, IL1RN, IL20, IL22RA1, IL23A, IL24, IL2RB, IL31RA, IL33, IL36B, IL36RN, IL37, IL6, IL7R, INCENP, ING1, INHBA, INHBC, INHBE, INSC, IPPK, IQGAP3, IRX5, ISLR2, ISYNA1, ITGA2B, ITGAX, ITGB1BP2, ITGB7, ITK, JAKMIP3, JMJD6, KALRN, KBTBD8, KCNAB3, KCNC4, KCNE5, KCNIP2, KCNJ1, KCNJ12, KCNK10, KCNK7, KCNN3, KCNN4, KCNQ2, KCNS1, KCNT1, KCTD5, KCTD9, KDM1B, KDR, KHDC4, KIAA1614, KIAA1755, KIF11, KIF14, KIF15, KIF18A, KIF18B, KIF20A, KIF20B, KIF21B, KIF22, KIF23, KIF2C, KIF4A, KIF5A, KIFC1, KLF17, KLF4, KLF5, KLHL17, KLHL33, KLKB1, KMT5A, KNL1, KNSTRN, KNTC1, KPNA2, KPNA7, KRT10, KRT14, KRT15, KRT16, KRT19, KRT34, KRT75, KRT79, KRTCAP3, LAD1, LAG3, LAMC2, LAPTM5, LARP1B, LAT2, LBH, LCN2, LDHAL6B, LEKR1, LETM2, LHFPL2, LHX1, LHX2, LHX3, LHX6, LHX8, LIF, LIG1, LIN7B, LIN9, LINC01897, LMNB1, LMO7, LNP1, LOXL4, LPAR5, LPXN, LRCH2, LRGUK, LRIT3, LRRC15, LRRC32, LRRC66, LRRIQ3, LRRN4, LRTM3, LSM5, LSM6, LSMEM1, LSMEM2, LTB, LUM, LUZP4, LVRN, LY6G6C, LY6K, LYAR, LYPD5, LZTS1, MACROD2, MAD2L1, MADCAM1, MAFF, MAFK, MAGEA1, MAGEC3, MAGIX, MAGOHB, MAK, MALL, MAMDC4, MAP2K3, MAP3K7CL, MAP4K1, MAP4K2, MAP6, MAP7, MAPK13, MAPK15, MASTL, MATK, MATN1, MATN4, MB21D2, MBP, MCEE, MCF2, MCF2L, MCF2L2, MCM10, MCM4, MCM7, MCM8, MEI1, MEIOSIN, MELK, MESP1, MIS18A, MKI67, MLC1, MLKL, MMP1, MMP10, MMP12, MMP13, MMP3, MND1, MNMIP1, MOBP, MON1A, MPIG6B, MPP2, MPP3, MPP4, MRGPRX3, MRNIP, MROH6, MRPL13, MRPL33, MRPL53, MRPS18C, MRPS24, MSANTD1, MSH5, MST1R, MT1E, MT1X, MT2A, MTBP, MTFR2, MTHFD2L, MTSS1, MUC12, MUC13, MUC4, MUC5AC, MYBL1, MYBL2, MYBPC3, MYCBPAP, MYCL, MYCT1, MYEOV, MYH11, MYH14, MYH15, MYH3, MYH7B, MYLK2, MYO10, MYO18B, MYO1A, MYO1H, MYOM3, MYPN, MZT1, N4BP3, NAGS, NAPRT, NAPSA, NAT16, NAV2, NAV3, NBEAL2, NCAPD2, NCAPG, NCAPG2, NCAPH, NCEH1, NCF2, NCOR2, NDC80, NDRG1, NDUFA13, NDUFA7, NDUFV2, NECAB2, NECTIN4, NEDD4L, NEIL3, NEK2, NEURL3, NEXN, NFASC, NFATC2, NFKBIB, NFKBID, NFKBIZ, NGEF, NGF, NHLH1, NIBAN1, NIM1K, NIPAL1, NKAIN1, NKAPL, NLRP14, NLRP3, NLRP9, NMB, NME5, NNAT, NOCT, NOD2, NODAL, NOS1AP, NOS3, NOSTRIN, NOX5, NPAS2, NPC1L1, NPFFR1, NPIPB6, NPR3, NPTX1, NR4A1, NR4A3, NR5A2, NRG1, NRGN, NRP2, NSD2, NT5DC3, NT5DC4, NT5E, NTRK1, NTSR1, NUDT1, NUF2, NUP35, NUP62CL, NUSAP1, NXF3, NXPE2, ODC1, OIP5, OLAH, OLFM1, OMG, ONECUT2, OR52D1, ORC1, ORC6, OSBP2, OSCAR, OSM, OTOA, OTOGL, OTP, OTUD3, OTUD6B, OTUD7A, OTULINL, OXCT1, OXCT2, P2RX6, P2RY6, PABPC1L, PADI3, PAEP, PAQR3, PARD6A, PARP2, PARPBP, PASK, PAX9, PBK, PCNA, PCSK5, PDE1B, PDE2A, PDGFB, PDIA2, PDRG1, PDSS1, PDZD4, PEAR1, PEG10, PFDN2, PFKFB4, PGBD5, PGP, PHACTR1, PHF21B, PHLDA1, PHLDA2, PI3, PID1, PIF1, PIGL, PIK3R5, PIMREG, PINLYP, PKDREJ, PKMYT1, PKP1, PLA2G2D, PLA2G4A, PLAC8L1, PLAUR, PLB1, PLCB2, PLCXD1, PLCXD2, PLCXD3, PLD6, PLEK2, PLEKHG4, PLEKHH2, PLGRKT, PLK1, PLK4, PLPP4, PLPP7, PLSCR3, PMAIP1, PNLIPRP3, PNOC, PNP, POC1A, POLA2, POLE2, POLQ, POLR2A, POLR2J3, POLR3G, POPDC3, POU2F2, POU3F2, POU5F1B, PPFIA4, PPP1R14A, PPP1R14C, PPP1R14D, PPP1R15A, PPP1R27, PPY, PRADC1, PRAMEF2, PRAMEF20, PRC1, PRDM8, PRIM1, PRKCG, PRKCZ, PRLR, PROCA1, PROZ, PRPH, PRR11, PRR18, PRR20G, PRRX1, PRSS2, PRSS22, PRSS3, PSAT1, PSD2, PSMC3IP, PSRC1, PSTPIP1, PTAFR, PTGER1, PTGS2, PTH1R, PTHLH, PTK6, PTP4A1, PTPN22, PTPN6, PTS, PTTG1, PTX3, PYGM, PYROXD1, PYY, QRFP, RAB15, RAB27B, RAB3B, RAB42, RABGEF1, RACGAP1, RAD51AP1, RAD54L, RADIL, RAI2, RAP1GAP, RAPGEF3, RAPGEF5, RASD1, RASGRF1, RASGRP1, RASGRP3, RASIP1, RASL10A, RASSF1, RASSF2, RBFOX3, RBKS, RBM24, RDM1, REC8, RECQL4, REELD1, RELN, RELT, REM2, RENBP, REXO5, RFC3, RFC4, RFPL2, RFPL4B, RFX8, RGS16, RGS17, RGS20, RGS4, RHBDL1, RHEBL1, RIMS3, RNASE7, RND1, RND3, RNF103-CHMP3, RNF112, RNF122, RNF151, RNF224, ROBO3, ROBO4, RPA3, RPH3A, RPL26L1, RPL39L, RPS6KL1, RRM2, RRP15, RTEL1, RTKN2, RUMY1, RUMY2, RUMY3, RUMY4, S100A1, S100A14, S100A2, S100A5, SACK1C, SACK1D, SACK1E, SAMSN1, SAPCD1, SAPCD2, SAT1, SAXO2, SBSN, SCLT1, SCN4A, SCNN1D, SDF2L1, SDK2, SEC11C, SEC61A2, SEC61G, SELE, SEMA7A, SERPINA6, SERPINB2, SERPINB3, SERPINB4, SERPINB5, SERPINB7, SERPINB8, SERPINC1, SERPIND1, SERPINE1, SFN, SFR1, SFXN2, SGK1, SGO1, SGO2, SGSM1, SH2D2A, SH2D5, SH3TC2, SHC4, SHCBP1, SHH, SHISA7, SIGLEC9, SIK1, SIRPB2, SKA1, SKA3, SLAMF7, SLAMF9, SLC16A13, SLC17A8, SLC17A9, SLC1A2, SLC22A1, SLC22A4, SLC25A10, SLC25A19, SLC25A25, SLC25A35, SLC35F1, SLC35F3, SLC44A3, SLC45A3, SLC4A9, SLC5A11, SLC5A5, SLC6A13, SLC6A17, SLC6A3, SLC6A7, SLC7A8, SLCO4A1, SLIRP, SLIT3, SLX4, SMC1B, SMC4, SMCO3, SMIM10L2B, SMIM5, SMKR1, SMOX, SMPD3, SMTN, SNRPA1, SNRPG, SNX22, SOAT2, SORCS1, SOX15, SOX9, SP140, SPACA6, SPAG5, SPAG8, SPANXB1, SPANXN4, SPATA12, SPATA33, SPC24, SPC25, SPDL1, SPDYA, SPDYE12, SPDYE2, SPEF1, SPEM2, SPHK1, SPINK1, SPINT2, SPMIP6, SPOCD1, SPOCK2, SPON1, SPP1, SPRR2A, SPRR2D, SPRY2, SPRYD3, SPRYD7, SPTB, SPTBN5, SPX, SRMS, SRPK3, SRRM5, SSTR3, SSUH2, ST3GAL3, STAB2, STARD3NL, STARD8, STC1, STC2, STEAP1, STIL, STK39, STMN4, STOML1, STON2, STPG1, STRIP2, STX1A, STX1B, STXBP2, STYK1, SULT1A3, SUV39H1, SYNE3, SYP, SYT11, SYT5, SYTL2, TACC3, TAF5, TAFA3, TAS1R3, TBXAS1, TCF19, TCHH, TDRKH, TEDC1, TEDC2, TEKT2, TERT, TEX14, TEX29, TEX30, TFCP2L1, TFPI2, TGFA, TGM7, THBD, THSD4, TICRR, TIGD3, TJP2, TK1, TKTL1, TLL2, TLR6, TM4SF19, TMEFF2, TMEM106A, TMEM107, TMEM119, TMEM169, TMEM200B, TMEM233, TMEM234, TMEM236, TMEM255A, TMEM31, TMEM71, TMPPE, TNC, TNFAIP3, TNFAIP6, TNFRSF10D, TNFRSF12A, TNFRSF13C, TNFRSF9, TNFSF13, TNFSF14, TNFSF15, TNIP3, TONSL, TOP2A, TPMT, TPSG1, TPST1, TPX2, TRAF1, TRAIP, TREM1, TRIM31, TRIM36, TRIM73, TRIML2, TRIP13, TRMT6, TROAP, TRPV2, TSACC, TSPAN13, TTC9B, TTK, TUBA1B, TUBAL3, TUBB2A, TUBB3, TUBB4B, TUBB6, TUBG1, TUFT1, TVP23C, TXNDC2, TYMS, TYW1B, U2AF1L4, UBASH3A, UBASH3B, UBE2C, UBE2S, UBE2T, UCN2, UCP2, UHRF1, ULBP2, UNC13A, UNC5CL, UPB1, UPP1, UROC1, USP18, UTS2B, VEGFA, VEPH1, VGF, VRK1, VSIG1, VSIG8, VWA3A, WDFY4, WDR62, WDR86, WDR88, WDR90, WNK4, WNT7B, WNT9A, XDH, XIRP1, XKR4, XRCC2, YJEFN3, YRDC, ZAR1L, ZBTB32, ZBTB49, ZC3H11D, ZDHHC11, ZFHX2, ZFP92, ZGRF1, ZMYND10, ZNF185, ZNF23, ZNF300, ZNF331, ZNF365, ZNF367, ZNF385A, ZNF442, ZNF519, ZNF684, ZNF697, ZNF699, ZNG1E, ZNG1F, ZSCAN16, ZWILCH, ZWINT
